Paper: PMC5685295
Gene lists read by software from the paper's tables and supplementary files (Rummagene). Names were converted to human gene symbols, whatever the organism studied; row order is not kept.

Column: npjgenmed20159-s10.xls-All_sites-Unnamed_34
Caption: series of control sets of Infinium HumanMethylome450 array methylation data from normal tissues (See **Supplementary Dataset 5**)  Click here for additional data file
Genes (59): LGALS3 LGALS8 SOX15 EPS8L2 TRIM25 B3GNT7 BASP1 PLEKHG4 RCSD1 NAAA GSTO2 MNS1 ECHDC3 GGCT HYLS1 HSBP1L1 MEIOC ALX1 FAM184A ELMO3 MYD88 ALDH1A3 LY75 EPCAM CYP1B1 OVOL1 CLDN7 PRDM14 TMEM179B TRIM59 TUSC1 CTHRC1 GIPC2 TTYH2 HAS3 PARP12 AMPD3 CXCL14 FABP5 SDK1 ESRP2 SOX17 CD274 ABHD14A TNFRSF10C LMO7 KLF4 SH2D3A CIART H4C3 POFUT4 GRAMD2A GPX7 TRIL TDRP EDNRB CYB5R1 RPRM LRRFIP1

Column: npjgenmed20159-s10.xls-Genes_uniqeuly_meth_in_YST-TargetID
Caption: series of control sets of Infinium HumanMethylome450 array methylation data from normal tissues (See **Supplementary Dataset 5**)  Click here for additional data file
Genes (52): NAAA FABP5 FAM184A PRDM14 LRRFIP1 ESRP2 CD274 CXCL14 POFUT4 MNS1 PLEKHG4 RCSD1 LGALS3 CLDN7 HYLS1 TRIM25 CTHRC1 GGCT SDK1 TRIL HAS3 TNFRSF10C GSTO2 SMDT1 TMEM179B GIPC2 ECHDC3 CIART KLF4 PARP12 SH2D3A GPX7 TTYH2 MYD88 H4C3 EPS8L2 TRIM59 ABHD14A B3GNT7 CYP1B1 SOX15 HSBP1L1 LY75 AMPD3 OVOL1 C6orf132 MEIOC RPRM BASP1 SOX17 ALX1 ALDH1A3

Column: npjgenmed20159-s10.xls-genes_meth_in_Tera_and_YST-TargetID
Caption: series of control sets of Infinium HumanMethylome450 array methylation data from normal tissues (See **Supplementary Dataset 5**)  Click here for additional data file
Genes (6): ECHDC2 PKP3 EDNRB ELMO3 EPS8L1 RNLS

Column: npjgenmed20159-s10.xls-genes_meth_in_all_non-seminomas-TargetID
Caption: series of control sets of Infinium HumanMethylome450 array methylation data from normal tissues (See **Supplementary Dataset 5**)  Click here for additional data file
Genes (5): ST14 RBMXL2 PON3 TACSTD2 DDX43

Column: npjgenmed20159-s10.xls-genes_meth_in_EC_and_YST-TargetID
Caption: series of control sets of Infinium HumanMethylome450 array methylation data from normal tissues (See **Supplementary Dataset 5**)  Click here for additional data file
Genes (11): TDRD12 LTBP2 GGCT ACOT4 CYB5R2 MAPK13 HSPA2 TUSC1 BST1 DUSP23 PLD6

Column: npjgenmed20159-s10.xls-Genes_uniquely_meth_in_tera-Unnamed_1
Caption: series of control sets of Infinium HumanMethylome450 array methylation data from normal tissues (See **Supplementary Dataset 5**)  Click here for additional data file
Genes (8): RBM12B GALNT3 QPCT CHMP4C SULT1A1 CR1L ME1 CAT

Column: npjgenmed20159-s10.xls-Genes_uniquely_meth_in_EC-TargetID
Caption: series of control sets of Infinium HumanMethylome450 array methylation data from normal tissues (See **Supplementary Dataset 5**)  Click here for additional data file
Genes (20): CHODL RPL39L MGMT NUDT15 MGLL CFAP300 UCP2 LRRC34 NUDT19 CYP2R1 DRC11 CTSO CRIP1 ZC3HAV1L DMRT1 KRT7 KDELR3 ACKR3 HSPA12B SLC7A4
